Gene lists read by software from the paper's tables and supplementary files (Rummagene). Names were converted to human gene symbols, whatever the organism studied; row order is not kept.

Genes (10): F9, F7, F10, ATP5PF, F2, F12, F3, F5, F11, F8
Column: foods-13-01303.nxml-Table_A2-Unnamed_0; foods-13-01303.nxml-Table_1-Code; foods-13-01303.nxml-Table_4-Unnamed_0; foods-13-01303.nxml-Table_5-Unnamed_0

Paper: PMC11083321
